Source: Rummagene, which extracts columns of genes from supplementary tables. Genes are given as human symbols even where the study used another organism, and not in the table's order.

Genes (11): KLHL5, GMFB, RALY, HACD1, MAP2K3, TMEM33, POC1B, TRMT61A, OCIAD2, SLC2A10, UCHL1
Column: 41598_2021_Article_81467.nxml--Selected_genes
Caption: Among the selected genes, **2**  Biological functions and expression patterns at diagnosis of (28/91) selected genes in MDS patients with karyotypes without numerical or structural changesMX1MX2POC1BRALYSIX5SYMPKZNF282ZNF446SLC2A10ADAFLT3LGKLHL5UCHL1MAP2K3SNORA12HACD1TMEM33TRMT61AGMFBKAT8RGS1OCIAD2HIF1ANMTMR14RNF40SIGLEC7C10orf88RAB5IF

Paper: PMC7854738
